Paper: PMC11475100
Gene lists read by software from the paper's tables and supplementary files (Rummagene). Names were converted to human gene symbols, whatever the organism studied; row order is not kept.

Column: PPL-31-424.nxml-Table_1-Substrate
Genes (13): PHF20, IKBKG, IRF3, ZEB1, CEBPD, PBX1, NTHL1, GPX4, RACK1, SOX2, NEIL1, AKT1, SLC7A11
